Gene lists read by software from the paper's tables and supplementary files (Rummagene). Names were converted to human gene symbols, whatever the organism studied; row order is not kept.

Genes (6): KRT38, KRT31, KRT35, KRT37, KRT36, KRT34
Column: TME-35-116.nxml-TABLE_1-Interview_Focus_group

Paper: PMC11998998
